Paper: PMC7378102
Source: Rummagene, which extracts columns of genes from supplementary tables. Genes are given as human symbols even where the study used another organism, and not in the table's order.

Column: 11695_2020_Article_4762.nxml--Defective_or_mutated_gene
Caption: is available on micronutrient supplementation according to genetic variants in bariatric surgery populations. Table **2**  Supplementation trials according micronutrient defectSLC19A2SLC19A3TPK1GCCYP2R1, CYP24A1, VDRMTHFRMTHFR 677C → T genotypeMTHFR 677C→T genotypeHFE, TMPRSS6, TFTMPRSS6
Genes (6): GC, MTHFR, SLC19A2, SLC19A3, TMPRSS6, TPK1
